Gene lists read by software from the paper's tables and supplementary files (Rummagene). Names were converted to human gene symbols, whatever the organism studied; row order is not kept.

Genes (5): CCL2, EIF2AK3, MTR, NLRP3, TLR4
Column: biomedicines-11-00431.nxml--Molecules_and_Pathways

Paper: PMC9952918
